Gene lists read by software from the paper's tables and supplementary files (Rummagene). Names were converted to human gene symbols, whatever the organism studied; row order is not kept.

Genes (7): CCL2 CCL5 CRP CXCL10 IL18 IL6 MIF
Column: supp_dc08-2318_Supplementary-material_ms-Weigelt_rev_final.doc-0-Patients_with_foot_ulcer
Caption: Online-Only Appendix

Paper: PMC2713614
